Paper: PMC9586133
Source: Rummagene, which extracts columns of genes from supplementary tables. Genes are given as human symbols even where the study used another organism, and not in the table's order.

Column: iovs-63-11-10.nxml--NO_Signaling_in_the_Cardiovascular_System
Genes (6): AKT3, ATP2A1, CACNA2D2, GUCY1A1, HSP90B1, PRKAG1

Column: iovs-63-11-10.nxml--eNOS_Signaling
Genes (7): AKT3, AQP1, GUCY1A1, HSP90B1, HSPA2, HSPA9, PRKAG1
